Gene lists read by software from the paper's tables and supplementary files (Rummagene). Names were converted to human gene symbols, whatever the organism studied; row order is not kept.

Genes (30): ACSBG1 ATF2 ATP5MC1 BMI1 DLL3 DLL4 ETS1 FMOD FOXP1 GAPDH GATA4 GFAP HES1 ITGA6 ITGAV ITGB1 JAG1 JAG2 KLF4 KLF8 MELK OLIG2 OSMR POU3F2 PTGS2 S100A6 S100B SALL2 SOX2 TWIST2
Column: elife-78972-supp4.xlsx-4A_Primers-Unnamed_1
Caption: List of primers, shRNA clones, and inhibitors used in the study.(A) List of primers used in this study. (B) List of shRNAs used in the study; all IDs are of Sigma TRC whole-genome shRNA library. (C) List of inhibitors

Genes (6): FMOD ITGA6 ITGAV ITGB1 JAG1 KLF8
Column: elife-78972-supp4.xlsx-4B_shRNA_clones-Unnamed_1; elife-78972.nxml--Gene_name

Genes (30): ITGA1 ITGA10 ITGA11 ITGA2 ITGA2B ITGA3 ITGA4 ITGA5 ITGA6 ITGA7 ITGA8 ITGA9 ITGAD ITGAE ITGAL ITGAM ITGAV ITGAX ITGB1 ITGB1BP1 ITGB1BP2 ITGB2 ITGB3 ITGB3BP ITGB4 ITGB5 ITGB6 ITGB7 ITGB8 ITGBL1
Column: elife-78972.nxml--High-abundant_integrins_in_endothelial_cells
Caption: S. no.ITGA6ITGB1ITGAVITGA7ITGA1ITGB8ITGB5ITGA5ITGA10ITGB1BP1ITGA3ITGA2ITGA9ITGB2ITGB4ITGB3BPITGAEITGB7ITGB3ITGA4ITGALITGA8ITGAXITGAMITGA11ITGB1BP2ITGA2BITGBL1ITGA9-AS1ITGADITGB2-AS1ITGB6*Song et al., 2020.

Genes (302): AARS1 ACACA ACADVL ACLY ACOT13 ACP1 ACTR1B ADAM10 ADAM17 AHSA1 AKR1C3 ALDH7A1 ANGPTL2 ANGPTL4 ANKFY1 ANTXR1 ANXA1 ANXA6 AP2S1 APEH APLP1 APMAP ARL2BP ATP1B3 ATP2B4 AXL B3GAT3 B4GALT1 BCAM BCCIP BIRC6 BMP1 C1GALT1C1 C1QBP C1QL1 C1QTNF1 C1QTNF5 C1QTNF6 C1R C1S C2 C4B CA13 CACHD1 CADM4 CAND1 CAPG CCDC80 CCDC88A CD109 CD44 CD47 CDON CFI CHPF CHST3 CLU COL11A1 COL18A1 COL5A2 COL6A2 COL7A1 COLGALT1 COPS2 CP CPA4 CRTAP CSE1L CSF1 CTSB CTSC CTSL CTSO CTSS DBI DCTN3 DDB2 DDR1 DIS3L2 DKK3 DNAJB11 DNASE2 DNPH1 ECE1 ECPAS EDIL3 EFNB3 EIF2D ELP2 ENDOD1 ENTPD6 EPN2 ERAP1 EXT1 EXT2 EXTL2 FAM20C FASN FBLN1 FBLN5 FBN1 FDFT1 FDPS FIBIN FIP1L1 FMOD FMR1 FSD1 FUCA1 FUCA2 GALNS GALNT16 GALNT2 GALNT6 GALNT7 GBA1 GBP1 GEMIN5 GGH GGPS1 GINS3 GINS4 GLCE GLG1 GOLGB1 GPC1 GPHN HDGF HDGFL3 HLA-A HLA-B HMGB2 HMGCS1 HMGN5 HPX HSP90AB1 HSPA13 HSPA4 HSPH1 HTRA1 HUWE1 IDI1 IFI35 IGF2R IGFBP2 IGFBP5 IGFBP6 IGFBP7 IL6ST IPO11 IPO5 IPO7 IPO9 ITGA3 ITGA5 ITGB1 ITM2B JAM3 JPT1 JPT2 KDM1A KNTC1 KYAT3 LAMA5 LAMB2 LGMN LIF LMNA LOXL3 LRRC15 LTBP2 LTF MAN1A2 MAN2B1 MAN2B2 MANEA MAP2 MATN2 MMP11 MTPN MVD MVP MYH10 MYL6 MYO1C MYOF NAA15 NAGLU NASP NCS1 NELFB NID1 NISCH NOMO1 NPTXR NRDC NT5E NUCB1 NXN OLFML2A OSBP OSMR P4HA2 PAM PCDH1 PCK2 PCSK6 PDAP1 PDGFRL PDLIM7 PFAS PFDN2 PFDN6 PLAU PLOD1 PM20D2 POFUT4 POGLUT2 PPM1E PPP1R10 PPP1R2 PPP1R7 PRKCSH PRSS23 PSAP PSAT1 PSMA1 PSMA2 PSMA3 PSMA4 PSMA5 PSMB3 PSMB5 PSMB7 PSMD1 PSMD5 PSME4 PTGR1 RANBP1 RARS1 RPIA RPL12 RPL23 RPL38 RRAGA S100A11 S100A13 S100A16 SCUBE3 SDF4 SEC14L2 SEMA3B SEMA3C SEMA3E SEMA4B SERPINE1 SETD7 SEZ6L2 SIL1 SLK SMC4 SMPD1 SMYD5 SNRPG SPAG7 SPOCK1 SPP1 SRGAP2 SRPX2 SSB ST13 STAT1 STMN1 SUMF1 TARS1 TBCD TCN2 TF TGFBR3 THBS3 TNC TNPO1 TP53I3 TPP1 UBA2 UBE2L6 UBE2R2 USP24 USP5 USP9X VAC14 VGF VIRMA VWA1 WARS1 WDR12 WDR77 XPO4 XPO7 XPOT YBX1 YWHAB
Column: elife-78972-supp1.xlsx-Sig_Diff_abundant_Proteins-Unnamed_1
Caption: CM, while 185 proteins are more abundant in the DGC CM (p<0.05, Figure 1A; **Supplementary file 1**)  List of proteins exhibiting significantly different abundance in glioma stem-like cell (GSC) and differentiated glioma cell (DGC) secretomes

Paper: PMC9259034
